Paper: PMC6520379
Gene lists read by software from the paper's tables and supplementary files (Rummagene). Names were converted to human gene symbols, whatever the organism studied; row order is not kept.

Column: 41598_2019_Article_43908.nxml--Unnamed_0
Caption: cord motion ranged from 0.296 ± 0.088 cm/s in segment C2 to 0.445 ± 0.16**3**  Segmental spinal cord motion readoutsMeanC2C3C4C5C6C7
Genes (6): C7, C6, C4A, C2, C5, C3
